Paper: PMC12414377
Gene lists read by software from the paper's tables and supplementary files (Rummagene). Names were converted to human gene symbols, whatever the organism studied; row order is not kept.

Column: main.nxml-Table_2-Item
Genes (16): HMGCR MMUT ACACA BDH2 SLC2A2 PPARG FASN G6PC1 HMGCS1 ADIPOR1 PPARA FABP1 ACADM PCK1 ACADS ADIPOR2
